Paper: PMC5414005
Source: Rummagene, which extracts columns of genes from supplementary tables. Genes are given as human symbols even where the study used another organism, and not in the table's order.

Column: mbo002173291st1.xls-Sheet0-AV-C
Genes (308): ABCC5, ACKR3, ADAMTS6, ADAT2, ADRB2, AIM2, ALS2, ANGPTL4, ANKRD1, APOBEC3G, APOL2, APOL6, AREG, ARHGAP22, ARHGAP27, ARHGEF26, ARRDC3, ARRDC4, ATF3, AVPI1, BATF2, BATF3, BCAR3, BCL6, BDKRB1, BIRC3, BMP2, BMP6, BNC1, BST2, C11orf96, CASP4, CCL2, CCL20, CCL3, CCL3L1, CCL5, CCL7, CCL8, CD274, CEBPB, CEP68, CEP97, CFAP45, CH25H, CHIC2, CLCF1, CLDN1, CMPK2, COXFA4L3, CREM, CROT, CSF2, CSRNP1, CXCL1, CXCL10, CXCL11, CXCL2, CXCL3, CXCL6, CXCL8, DDX60, DDX60L, DHX58, DIDO1, DNAJA4, DNAJB1, DTX3L, DUSP1, DUSP5, DUSP6, EDN1, EGR2, EGR3, EIF2AK2, ELAC1, ELF1, EMSY, EPSTI1, EREG, ESM1, ETV7, F2RL1, F3, FAM117B, FAM167A, FAM217B, FAN1, FGF2, FGF7, FOS, FOSB, FSD1L, FST, FZD8, G0S2, GBP1, GBP2, GBP4, GCH1, GDF15, GDPD1, GEM, GIT2, GK, GMPR, GPATCH11, H2AC7, H2BC21, H3C4, HAS2, HBEGF, HDX, HELZ2, HERC5, HERC6, HIVEP1, HIVEP2, HLA-F, HOXA1, HOXA11, HOXA13, HOXA9, HSPA6, ICAM1, IDO1, IER3, IFI16, IFI35, IFI44, IFI44L, IFI6, IFIH1, IFIT1, IFIT2, IFIT3, IFIT5, IFNB1, IL11, IL12A, IL1B, IL33, IL6, INHBA, IRAK1BP1, IRAK2, IRF1, IRF2, IRF7, IRF9, ISG15, ISG20, ITPRIP, JUN, KBTBD6, KBTBD8, KIAA1217, KIAA1586, KLF4, KLF6, LCE1F, LIF, LMO2, LRRC8C, LRRFIP1, MAMLD1, MAP3K8, MBLAC2, MEX3B, MLKL, MT1G, MTCP1, MX1, MX2, MYD88, MYO10, NAP1L3, NCOA7, NEDD9, NFATC2, NFATC4, NFKBIA, NFKBIZ, NGF, NLRC5, NOCT, NR4A1, NR4A2, NR4A3, NRG1, OAS1, OAS2, OAS3, OASL, OGA, PARP12, PARP14, PARP9, PDCD2L, PDLIM4, PHIP, PHLDA1, PHLDB2, PIK3IP1, PLEKHA4, PLK2, PLSCR1, PMAIP1, PML, PNISR, PNPT1, PODXL, PPM1K, PTCH1, PTGS2, PVR, RASGRP1, RBBP6, REC8, RFESD, RGCC, RIGI, RND3, RNF152, RRAD, RSAD2, RSPO3, RTP4, SAMD9, SAMD9L, SAMHD1, SEPSECS, SERPINB2, SESN1, SGK1, SHC4, SHFL, SLC25A28, SMOX, SOCS1, SOCS3, SOD2, SP100, SP110, SPIN3, SPRY2, SPSB1, STAT1, TAGLN3, TAP1, TCIM, TDRD7, TET1, TFPI2, TGFA, TGIF1, THEMIS2, THNSL1, TLR3, TM4SF1, TMEM140, TMEM177, TMEM182, TNFAIP3, TNFSF10, TNFSF13B, TP53INP1, TREX1, TRIB1, TRIM14, TRIM21, TRIM25, TRIM38, TRIM68, TSHZ1, TXNIP, USP18, UTP25, VEGFA, XAF1, ZBED8, ZBTB42, ZC3HAV1, ZFAND2A, ZFP3, ZFPM2, ZKSCAN7, ZNF181, ZNF226, ZNF285, ZNF287, ZNF30, ZNF345, ZNF397, ZNF441, ZNF442, ZNF449, ZNF480, ZNF540, ZNF566, ZNF571, ZNF608, ZNF709, ZNF766, ZNF77, ZNF780A, ZNFX1, ZSCAN26
